Paper: PMC12674890
Gene lists read by software from the paper's tables and supplementary files (Rummagene). Names were converted to human gene symbols, whatever the organism studied; row order is not kept.

Column: thnov16p0599.nxml-Table_1-Target_Gene
Genes (9): ALAS1 DMD GPD1L HAO1 MFSD8 PCSK9 SMN2 SOD1 TTR

Column: thnov16p0599.nxml-Table_2-Gene
Genes (11): BMI1 BRCA1 CXCL14 EGFR IDO1 KRAS MYC STAT3 TP53 VEGFA YAP1
